Paper: PMC9130633
Source: Rummagene, which extracts columns of genes from supplementary tables. Genes are given as human symbols even where the study used another organism, and not in the table's order.

Column: fnhum-16-849297.nxml--NLI
Caption: to the MST+tDCS group (Figure 3). Individual participant characteristics at baseline are presented in **Table 1**  Individual participant characteristics according to intervention group at baselineC7C5C4T8C6T6
Genes (5): C7, C6, CD1A, C5, C4A
